Paper: PMC9957850
Source: Rummagene, which extracts columns of genes from supplementary tables. Genes are given as human symbols even where the study used another organism, and not in the table's order.

Column: 10787_2022_Article_1098.nxml--Target_gene
Caption: and the Real-Time PCR equipment (Bio-Rad, CA, USA) were used to synthesize cDNA from **1**  Specific primers used in quantitative real-time PCR (qRT-PCR)ADAMTS-4ADAMTS-5AggrecanCOX-2GAPDHiNOSMMP-3MMP-9
Genes (5): ADAMTS5 GAPDH MMP3 MMP9 PTGS2
